Paper: PMC7660930
Source: Rummagene, which extracts columns of genes from supplementary tables. Genes are given as human symbols even where the study used another organism, and not in the table's order.

Column: pcbi.1008315.s015.xlsx-S6_table-gene
Caption: **S6 Table**  T-GEN results in LOAD case study.This table shows T-GEN association results in LOAD, genes with green background in the table are those replicated in GWAX data.(XLSX)  Click here for additional data file
Genes (75): OPA3, IRF2BP1, GEMIN7, QPCTL, TOMM40, CLPTM1, CD2AP, CBLC, NKPD1, ZNF395, PPP1R13L, CR1, APOE, PPM1N, PPP1R37, BCAM, GPR4, ZNF235, BLOC1S3, ZNF224, ZNF222, DMWD, VASP, ZNF296, OR2A7, ZNF227, TCAF1, ADRA1A, ZNF223, ZNF284, ERCC2, HIKESHI, KCNN4, NECTIN2, TAS2R60, ZNF404, MARK4, MS4A6E, ZNF233, ZNF225, EML2, BIN1, PTK2B, PVR, LGMN, OSBP, CLASRP, ZNF285, ZNF226, ZNF221, EXOC3L2, SNRPD2, ZNF112, COG4, ZNF180, BCL3, MTCH2, ERCC1, DMPK, ZNF283, TRAPPC6A, SIX5, CEACAM19, TMEM135, CEACAM16, RELB, UQCR11, FOSB, RTN2, ZNF45, GIPR, APOC2, ZNF155, CTAGE8, ZNF230

Column: pcbi.1008315.s022.xlsx-S4-Unnamed_3
Caption: Model number.T-GEN models in each tissue.(XLSX)  Click here for additional data file
Genes (35): CKAP2, PPP1R13L, DKK1, DYNLT1, APOC1, HIC1, TMEM181, ANAPC15, DEFB124, PVR, ZNF221, MARK4, CLASRP, BCL3, ZNF233, CDC6, VASP, CEACAM19, ZNF227, TOMM40, CBLC, KLC3, NECTIN2, FCMR, GPR4, ZNF230, DEPDC1B, ARMC6, ZNF112, MKNK2, ZNF224, ENOSF1, SNRPD2, OPA3, PNP

Column: pcbi.1008315.s018.xlsx-S9_table-GTEx_v8_results
Caption: **S9 Table**  Genes identified associated with LOAD using GTEx v8 models.This tables shows identfied LOAD-associated genes by mash, prediXcan and T-GEN in heritability-enriched tissues of LOAD (whole blood and liver). Whether the gene is replicated in the additioanl GWAX data is also indicated in the table.(XLSX)  Click here for additional data file
Genes (37): AMMECR1L, NECTIN2, ZFP90, AGBL2, MS4A14, ZNF408, CLASRP, APOC2, CEACAM16, TAS2R60, ZNF226, PVR, CBLC, C1QTNF4, ADRA1A, ZNF221, TBCEL, KLC3, CLPTM1, ZNF404, APOE, ZNF222, GEMIN7, OR2A42, PTK2B, ZNF223, PPM1N, BCL3, ZNF224, CTAGE8, CEACAM19, SCARA5, TOMM40, TMEM132A, TRAPPC6A, GSTK1, HOXA2

Column: pcbi.1008315.s018.xlsx-S9_table-Unnamed_3
Genes (10): BIN1, CLASRP, BCL3, CBLC, LRRC25, PPM1N, GPR4, CASS4, CEACAM19, NECTIN2

Column: pcbi.1008315.s018.xlsx-S9_table-Unnamed_4
Genes (17): CEACAM19, ZYX, PTK2B, APOC2, BIN1, PICALM, MS4A4E, APOE, MS4A6A, MYBPC3, MS4A2, APOC4, PVR, CLU, CSTF1, NECTIN2, ABCA7

Column: pcbi.1008315.s018.xlsx-S9_table-Unnamed_8
Genes (16): FBXO46, EXOC3L2, MS4A6A, WDR55, PVR, C1QTNF4, BCAM, PTK2B, TAS2R60, TAF6, HLA-DQB2, CEACAM19, APOC2, NECTIN2, APOC4, BIN1
